Gene lists read by software from the paper's tables and supplementary files (Rummagene). Names were converted to human gene symbols, whatever the organism studied; row order is not kept.

Genes (9): CD59, CDKN2A, ICAM1, ITGA1, MME, PDCD1LG2, PPARG, RUNX2, VCAM1
Column: v1.xml-Table_1-Unnamed_0

Paper: PMC6192517
